Paper: PMC13781682
Source: Rummagene, which extracts columns of genes from supplementary tables. Genes are given as human symbols even where the study used another organism, and not in the table's order.

Column: DataSheet1.docx-2-Gene
Genes (5): PTPN11 NF1 SETBP1 JAK2 EZH2
